Paper: PMC6896751
Source: Rummagene, which extracts columns of genes from supplementary tables. Genes are given as human symbols even where the study used another organism, and not in the table's order.

Column: 12936_2019_3038_MOESM1_ESM.docx-1-; 12936_2019_3038_MOESM1_ESM.docx-2-; 12936_2019_3038_MOESM1_ESM.docx-3-; 12936_2019_3038_MOESM1_ESM.docx-4-Unnamed_0; 12936_2019_Article_3038.nxml--Analyte; and 1 more
Caption: and MTI in the Manhiça District, Maputo Province, in southern Mozambique, which started in 20**1**  Additional file 1: Table S1. Monthly mean rainfall in the study area in the 5 months previous to the 2010 and 2013 surveys. Table S2. Effect of infection on analyte concentrations and the interactions with year. Table S3. Interaction of age with year on analyte levels in infected and uninfected individuals. Table S4. Effect of sex on analyte concentrations and the interactions with year in infected and uninfected individuals. Table S5. Interaction of neighborhood with year on analyte levels in infected and uninfected individuals
Genes (17): EGF, CXCL9, IL17A, HGF, IL15, IL5, IL7, TNF, IL10, IL13, IL6, VEGFA, CXCL10, CCL5, IL2, CCL2, IL4
